Paper: PMC9834240
Source: Rummagene, which extracts columns of genes from supplementary tables. Genes are given as human symbols even where the study used another organism, and not in the table's order.

Column: 41467_2022_35487_MOESM4_ESM.xlsx-Data_2-Unnamed_1
Caption: SASP factors include proinflammatory cytokines, chemokines and growth factors9–**1**  Supplementary Data 1-4
Genes (38): ACTB ACTG1 ADSS2 ALDOA ANXA1 ARHGDIA CCL2 COL1A1 COL1A2 CST3 DNPEP FKBP1A FN1 GLB1 GNS GPI HSPA8 IL33R KRT10 KRT8 LDHA ME1 MIF NPC2 PDLIM1 PDLIM5 PFN1 PGAM1 PGK1 PPIA PTK7 PTN SOD1 TAGLN THBS1 TIMP2 TMSB4X VCL

Column: 41467_2022_35487_MOESM4_ESM.xlsx-Data_3-Unnamed_1
Caption: SASP factors include proinflammatory cytokines, chemokines and growth factors9–**1**  Supplementary Data 1-4
Genes (27): ADSS2 ALDOA ANXA1 ARHGDIA COL1A1 COL1A2 CST3 FKBP1A FN1 GNS GPI HSPA8 KRT10 LDHA MIF NPC2 PDLIM1 PFN1 PGAM1 PGK1 PPIA PTK7 SOD1 TAGLN THBS1 TIMP2 VCL
